Paper: PMC11657045 (part 1 of 4)
Gene lists read by software from the paper's tables and supplementary files (Rummagene). Names were converted to human gene symbols, whatever the organism studied; row order is not kept.

Column: ALL-79-3448-s004.xlsx-T2_DAP_C_RPrePPI-Table_2_Differentially_accumulated_proteins_Control_vs_RPrePPI_EoE_patients
Genes (1658): A1BG, A2M, A2ML1, AACS, AARS1, ABCE1, ABCF1, ABCF3, ABI1, ABL1, ABLIM1, ACAA1, ACAA2, ACAD9, ACADM, ACADS, ACADVL, ACAP2, ACAT1, ACBD3, ACLY, ACO1, ACO2, ACOT11, ACOT12, ACOT7, ACOX1, ACOX3, ACP3, ACSL1, ACSL3, ACTBL2, ACTL6A, ACTN1, ACTN4, ACTR1A, ACTR2, ACTR3, ADAM10, ADCY10, ADD3, ADH5, ADH7, ADK, ADSS2, AFDN, AFG3L2, AGK, AGL, AGPS, AGR2, AGT, AHCY, AHCYL1, AHNAK, AHNAK2, AHSA1, AHSG, AIFM1, AIMP1, AIMP2, AK2, AK3, AKAP9, AKR1A1, AKR1B10, AKR7A2, ALAD, ALB, ALDH16A1, ALDH1A1, ALDH1A3, ALDH2, ALDH3A1, ALDH3A2, ALDH4A1, ALDH6A1, ALDH7A1, ALDH9A1, ALDOA, ALDOC, ALOX12, ALOX15, ALYREF, AMBP, AMY1B, ANK3, ANKRD11, ANKRD12, ANP32A, ANXA1, ANXA10, ANXA11, ANXA2, ANXA3, ANXA4, ANXA5, ANXA6, ANXA7, ANXA9, AOC3, AP1B1, AP1G1, AP1M2, AP1S1, AP2A1, AP3D1, APC, APCS, APEH, APEX1, API5, APMAP, APOA1, APOA4, APOB, APOBEC3A, APOBR, APOC3, APOD, APOH, APPL1, APRT, ARCN1, ARF4, ARF5, ARF6, ARFIP1, ARHGAP1, ARHGAP4, ARHGDIA, ARHGDIB, ARHGEF1, ARHGEF10L, ARHGEF5, ARL1, ARL6IP5, ARPC1A, ARPC2, ARPC3, ARPC4, ARPC5, ARPC5L, ASAH1, ASPH, ASPN, ASS1, ATG3, ATIC, ATL3, ATP10A, ATP1A1, ATP1B1, ATP1B3, ATP2A2, ATP2A3, ATP2B4, ATP4A, ATP5F1A, ATP5F1B, ATP5F1C, ATP5ME, ATP5MF, ATP5MG, ATP5MK, ATP5PB, ATP5PD, ATP5PF, ATP5PO, ATP6V0D1, ATP6V1A, ATP6V1B2, ATP6V1E1, ATXN10, AZGP1, BAG3, BAIAP2, BAX, BBS9, BCKDHB, BDH1, BGN, BICDL2, BLMH, BLTP3A, BLVRA, BLVRB, BPIFB1, BSG, BUB3, C1QBP, C1QC, C1R, C1orf116, C3, C4BPA, C4B_2, C6, C9, CA1, CA2, CAB39, CACYBP, CAD, CADPS, CALD1, CALML3, CALR, CALU, CAMK1D, CAND1, CANX, CAP1, CAPG, CAPN1, CAPN14, CAPN2, CAPNS1, CAPNS2, CAPRIN1, CAPZA1, CAPZB, CARM1, CARS1, CAST, CAT, CAV1, CAVIN1, CAVIN2, CBR1, CBR3, CBX3, CBX5, CCAR2, CCDC47, CCDC6, CCT2, CCT3, CCT4, CCT5, CCT6A, CCT7, CCT8, CD109, CD44, CD59, CD74, CD82, CD9, CDA, CDC37, CDC42, CDC42BPB, CDCP1, CDH1, CDH3, CDK1, CDK5RAP3, CEACAM5, CENPF, CES1, CES2, CES4A, CFAP46, CFAP53, CFB, CFH, CFL1, CHCHD2, CHCHD3, CHMP2A, CHMP4A, CHMP4B, CHP1, CIRBP, CIT, CKAP4, CKB, CKMT1B, CLCA2, CLCA4, CLIC1, CLIC3, CLINT1, CLIP1, CLPP, CLTB, CLTC, CLU, CLUH, CMAS, CMPK1, CNDP2, CNN1, CNN2, CNN3, CNOT12, CNP, CNTRL, COL14A1, COL1A1, COL1A2, COL6A1, COL6A2, COL6A3, COL6A5, COL6A6, COL7A1, COLEC12, COMT, COPA, COPB1, COPB2, COPE, COPG1, COPS2, COPS3, COPS4, COPS7A, COPZ1, CORO1A, CORO1B, CORO1C, COX4I1, COX5A, COX5B, COX6B1, COX7A2, CP, CPNE1, CPNE3, CPPED1, CPSF6, CPSF7, CRABP2, CRAT, CRNN, CROCC, CRYAB, CRYBG1, CRYBG2, CS, CSDE1, CSE1L, CSK, CSNK1A1, CSNK2A1, CSRP1, CSTA, CSTB, CSTF2, CTNNA1, CTNNA2, CTNNB1, CTNND1, CTPS1, CTSA, CTSB, CTSC, CTSD, CTTN, CUL1, CUL3, CYB5A, CYB5B, CYB5R1, CYB5R3, CYBB, CYC1, CYCS, CYFIP1, CYP11B2, CYP51A1, CYRIB, CYSRT1, DAD1, DAPK1, DARS1, DAZAP1, DBI, DBNL, DCAF7, DCD, DCN, DCTN1, DCTN2, DDB1, DDOST, DDT, DDX1, DDX17, DDX21, DDX39B, DDX3X, DDX3Y, DDX42, DDX46, DDX5, DDX6, DECR1, DEK, DENND1C, DES, DGKA, DHRS1, DHX15, DHX9, DIAPH1, DIS3, DLAT, DLD, DLST, DMBT1, DNAH3, DNAJA1, DNAJA2, DNAJB1, DNAJB11, DNAJC11, DNAJC7, DNAJC9, DNM1L, DNM2, DOCK3, DOCK9, DPM1, DPP3, DPT, DPYD, DPYSL2, DPYSL3, DRG1, DSC2, DSC3, DSG1, DSG3, DSP, DST, DSTN, DUOX1, DUSP3, DUSP4, DUT, DYNC1H1, DYNC1LI1, DYNC1LI2, DYNLL1, ECH1, ECHDC1, ECHS1, ECI1, ECM1, ECPAS, EEA1, EEF1A1, EEF1B2, EEF1D, EEF1G, EEF2, EFHD2, EFL1, EFTUD2, EHD1, EHD2, EHD3, EHD4, EIF2A, EIF2S1, EIF2S2, EIF2S3, EIF3A, EIF3B, EIF3D, EIF3E, EIF3F, EIF3G, EIF3H, EIF3I, EIF3J, EIF3K, EIF3L, EIF3M, EIF4A1, EIF4A2, EIF4A3, EIF4E, EIF4G1, EIF4G2, EIF4H, EIF5, EIF5A, EIF5B, EIF6, ELAVL1, EMC1, EMC2, EML2, EML4, ENDOD1, ENDOU, ENO1, EPB41L1, EPHA2, EPHX1, EPPK1, EPRS1, EPS15, EPS15L1, EPS8L1, EPS8L2, EPX, ERAP1, ERAP2, ERLIN2, ERO1A, ERP29, ERP44, ESD, ESRP1, ESYT1, ETF1, ETFA, ETFB, ETFDH, ETHE1, EVPL, EVPLL, EWSR1, EXOC5, EZR, F13A1, F2, FABP5, FAF2, FAHD1, FAM114A1, FAM120A, FAM162A, FAM3C, FARSA, FARSB, FAS, FASN, FBL, FBLN1, FBLN5, FBN1, FBP1, FDFT1, FDPS, FERMT3, FGA, FGB, FGFBP1, FGG, FH, FHL1, FKBP3, FKBP4, FKBP8, FLII, FLNA, FLNB, FLNC, FLOT1, FLOT2, FN1, FNTA, FSCN1, FUCA1, FUS, FUT1, G3BP1, G6PD, GAK, GALE, GALK1, GALNT7, GANAB, GAPDH, GAR1, GARS1, GART, GBP1, GBP6, GC, GCA, GCN1, GDI1, GDI2, GDPD3, GFM1, GFPT1, GFUS, GGCT, GGH, GIPC1, GJB2, GLG1, GLO1, GLOD4, GLRX3, GLTP, GLUD1, GLUL, GMPS, GNAI2, GNAI3, GNAS, GNB1, GNB2, GNPDA1, GOLGA4, GOLGB1, GORASP2, GOT1, GOT2, GPD1L, GPD2, GPI, GPT2, GPX1, GPX4, GRHPR, GRID1, GRID2IP, GSN, GSPT1, GSR, GSS, GSTK1, GSTM3, GSTO1, GSTP1, GSTT1, GTF2I, GYG1, H1-5, H4C13, HADH, HADHA, HADHB, HARS1, HAT1, HBA2, HBB, HBD, HDAC1, HDGF, HDLBP, HEBP2, HECTD1, HIBCH, HK1, HK2, HK3, HLA-A, HLA-B, HLA-C, HLA-DRA, HM13, HMCN1, HMGB1, HMGB2, HMGCS1, HMOX2, HNRNPA0, HNRNPA1, HNRNPA2B1, HNRNPA3, HNRNPAB, HNRNPC, HNRNPD, HNRNPDL, HNRNPF, HNRNPH1, HNRNPH2, HNRNPH3, HNRNPK, HNRNPL, HNRNPM, HNRNPR, HNRNPU, HNRNPUL1, HNRNPUL2, HOOK1, HP, HP1BP3, HPGD, HPX, HRG, HSD17B10, HSD17B12, HSD17B4, HSDL2, HSP90AA1, HSP90AB1, HSP90B1, HSPA2, HSPA4, HSPA4L, HSPA5, HSPA6, HSPA8, HSPA9, HSPB1, HSPD1, HSPE1, HSPG2, HSPH1, HTATSF1, HUWE1, HYOU1, IARS1, IARS2, IDE, IDH1, IDH2, IDH3A, IFI16, IFIT3, IGBP1, IGF2R, IL18, IL1RN, IL36A, ILF2, ILF3, ILK, IMMT, IMPDH2, INPP1, IPO5, IPO7, IQGAP1, IQGAP2, ITGA6, ITGAM, ITGB1, ITGB2, ITGB4, ITIH1, ITIH2, ITIH3, ITIH4, ITPKC, ITPR3, IVL, JCHAIN, JUP, KARS1, KCTD12, KEAP1, KHDRBS1, KHSRP, KIAA1217, KIF5B, KIF5C, KIFAP3, KLK10, KLK13, KNG1, KPNB1, KRT1, KRT10, KRT13, KRT14, KRT15, KRT16, KRT17, KRT18, KRT19, KRT2, KRT24, KRT3, KRT34, KRT4, KRT5, KRT6A, KRT6B, KRT6C, KRT7, KRT71, KRT72, KRT73, KRT75, KRT76, KRT77, KRT78, KRT79, KRT8, KRT80, KRT84, KRT86, KRT9, KTN1, LAD1, LAMA3, LAMA5, LAMB1, LAMB2, LAMB3, LAMC1, LAMC2, LAP3, LARS1, LASP1, LCN2, LCP1, LDHA, LDHB, LETM1, LGALS1, LGALS3, LGALS3BP, LGALS7B, LLGL2, LMAN1, LMAN2, LMNA, LMNB1, LMNB2, LMO7, LONP1, LRBA, LRP1, LRPPRC, LRRC47, LRRC59, LRRFIP1, LRRFIP2, LRRIQ1, LSM14A, LSS, LTA4H, LTF, LUC7L2, LUC7L3, LUM, LYPD3, LYZ, LZTS3, M6PR, MAB21L4, MACF1, MACROH2A1, MANF, MAOA, MAP4, MAPK1, MAPRE1, MARCHF4, MARCKS, MARS1, MAST3, MAT2A, MAT2B, MATR3, MCCC2, MCM2, MCM3, MCM4, MCM5, MCM6, MCM7, MDH1, MDH2, ME1, MEAK7, MED15, METAP1, METAP2, MGLL, MGST1, MIF, MMUT, MNDA, MPO, MPP7, MPZL2, MRPS27, MSN, MT-CO2, MTA2, MTCH2, MTDH, MTHFD1, MTTP, MUC1, MUC21, MUC4, MUC5AC, MUC5B, MVP, MX1, MYBPC1, MYH10, MYH11, MYH13, MYH14, MYH3, MYH7B, MYH9, MYL6, MYL9, MYLK, MYO1C, MYO1E, MYO6, MYO7A, MYOF, MZB1, NACA, NAGK, NAMPT, NANS, NAP1L1, NAP1L4, NAPA, NAPRT, NARS1, NBEAL2, NCBP1, NCCRP1, NCF2, NCKAP1, NCOR1, NDRG1, NDRG2, NDUFA10, NDUFA13, NDUFA5, NDUFA9, NDUFB10, NDUFB3, NDUFB4, NDUFB5, NDUFB8, NDUFB9, NDUFS1, NDUFS2, NDUFS3, NDUFS5, NDUFS7, NDUFS8, NDUFV1, NDUFV2, NEB, NECTIN4, NEDD8, NF2, NHERF1, NHERF2, NIBAN1, NIBAN2, NID1, NID2, NIPSNAP1, NIPSNAP3A, NIT2, NLRP2, NME1, NMT1, NNT, NONO, NOP56, NOP58, NPEPPS, NPM1, NSDHL, NSF, NSFL1C, NUCB1, NUCB2, NUCLEOLIN, NUDC, NUDT21, NUDT5, NUMA1, NUP155, NUP210, NUP50, NUP93, NUP98, NYNRIN, OAT, OCIAD1, OGDH, OGN, OLA1, OPA1, ORM1, ORM2, OSBP, OSBPL10, OSTF1, OTUB1, OXCT1, OXSR1, P4HB, PA2G4, PABPC1, PABPC4, PABPN1, PACSIN2, PACSIN3, PADI1, PAFAH1B1, PAICS, PAIP1, PAK2, PARK7, PARP1, PARVA, PBDC1, PC, PCBP1, PCBP2, PCCA, PCCB, PCDH12, PCDHB10, PCK2, PCMT1, PCNA, PCYOX1, PDAP1, PDCD10, PDCD4, PDCD5, PDCD6, PDCD6IP, PDHA1, PDHB, PDIA3, PDIA4, PDIA6, PDLIM1, PDLIM2, PDLIM5, PDLIM7, PDXK, PEBP1, PEF1, PEPD, PFKL, PFKP, PFN1, PGAM1, PGD, PGK1, PGLS, PGM1, PGM2, PGM5, PGRMC2, PHB1, PHB2, PHGDH, PHKA2, PICALM, PIGR, PIP, PITPNA, PITPNB, PITRM1, PKM, PKP1, PKP3, PLAA, PLCB3, PLCD1, PLD3, PLEC, PLG, PLIN3, PLP2, PLS3, PLXNB2, PML, PMM2, PMVK, PNP, POF1B, POLE, PON1, POR, POSTN, PPA1, PPA2, PPIA, PPIB, PPID, PPL, PPM1G, PPME1, PPP1CB, PPP1R12A, PPP1R13L, PPP1R7, PPP2R1A, PPP2R2A, PPP2R5A, PPP3CC, PPP4C, PPP5C, PRDX1, PRDX2, PRDX3, PRDX4, PRDX5, PRDX6, PRELP, PRG2, PRG3, PRKAR1A, PRKAR2A, PRKCSH, PRKDC, PRMT1, PRPF19, PRPF40A, PRPF8, PRXL2A, PSAP, PSAT1, PSMA1, PSMA2, PSMA3, PSMA4, PSMA5, PSMA6, PSMA7, PSMB1, PSMB2, PSMB3, PSMB4, PSMB6, PSMB8, PSMC1, PSMC2, PSMC3, PSMC4, PSMC5, PSMC6, PSMD1, PSMD11, PSMD12, PSMD13, PSMD14, PSMD2, PSMD3, PSMD4, PSMD5, PSMD6, PSMD7, PSME1, PSME2, PSME3, PSPC1, PTBP1, PTBP3, PTGES3, PTGFRN, PTGR1, PTMA, PTPA, PTPN1, PTPRC, PTPRF, PUF60, PYCARD, PYGB, PYGL, PYM1, QARS1, RAB10, RAB11FIP1, RAB13, RAB14, RAB18, RAB1A, RAB21, RAB22A, RAB25, RAB27A, RAB2A, RAB32, RAB3D, RAB3GAP2, RAB5A, RAB5B, RAB5C, RAB6A, RAB7A, RAB9A, RACK1, RAD23B, RAD50, RAD9B, RALA, RALY, RAN, RANBP1, RANBP2, RANBP9, RANGAP1, RAP1A, RARS1, RBBP4, RBM14, RBM39, RBM47, RCC1, RCC2, RCN1, RCN2, RCOR1, REEP5, RER1, REV3L, RHCG, RHOA, RHOG, RIMKLB, RMDN1, RNASE2, RNASE3, RNF213, RNH1, RNPEP, RNPS1, RO60, ROCK2, RPA1, RPL10, RPL10A, RPL11, RPL12, RPL13, RPL13A, RPL14, RPL15, RPL17, RPL18, RPL18A, RPL21, RPL22, RPL23, RPL23A, RPL24, RPL27, RPL27A, RPL3, RPL30, RPL31, RPL32, RPL36, RPL38, RPL4, RPL5, RPL6, RPL7, RPL7A, RPL9, RPLP0, RPLP1, RPLP2, RPN1, RPN2, RPRD1B, RPS10, RPS11, RPS12, RPS13, RPS14, RPS15A, RPS16, RPS17, RPS18, RPS19, RPS2, RPS20, RPS23, RPS24, RPS25, RPS26, RPS27A, RPS3, RPS3A, RPS4X, RPS5, RPS6, RPS7, RPS8, RPS9, RPSA, RRBP1, RRM1, RTCB, RTKN2, RTN4, RUNDC3A, RUVBL1, RUVBL2, S100A10, S100A11, S100A14, S100A16, S100A2, S100A4, S100A7, S100A8, S100A9, SACK1H, SAMD9, SAMHD1, SAMM50, SARNP, SARS1, SART3, SBSN, SCAMP3, SCARB2, SCEL, SCFD1, SCIN, SCP2, SDC1, SDHA, SDHB, SDR16C5, SEC11C, SEC13, SEC22B, SEC23B, SEC24C, SEC31A, SELENBP1, SEPTIN10, SEPTIN2, SEPTIN6, SEPTIN7, SEPTIN9, SERBP1, SERPINA1, SERPINA3, SERPINA4, SERPINB1, SERPINB13, SERPINB2, SERPINB3, SERPINB4, SERPINB5, SERPINB6, SERPINB8, SERPINB9, SERPINC1, SERPING1, SERPINH1, SET, SF3A1, SF3A3, SF3B1, SF3B2, SF3B3, SF3B6, SFN, SFPQ, SFXN1, SH3BGRL2, SH3BGRL3, SH3BP1, SH3GL1, SH3GLB1, SH3GLB2, SHMT1, SHMT2, SKP1, SLC1A5, SLC25A11, SLC25A12, SLC25A13, SLC25A24, SLC25A3, SLC25A5, SLC2A1, SLC3A2, SLC4A1, SLK, SMARCA5, SMARCC2, SMC1A, SMC3, SMC4, SMNDC1, SMTN, SNAP23, SNAP29, SND1, SNRNP200, SNRNP70, SNRPA1, SNRPD1, SNRPD2, SNRPD3, SNRPE, SNU13, SNX1, SNX2, SNX3, SNX5, SNX6, SOD2, SON, SORBS1, SORD, SPCS2, SPCS3, SPINK5, SPINT1, SPRR3, SPTAN1, SPTBN1, SPTBN2, SPTLC1, SQOR, SRGAP1, SRGAP3, SRM, SRP54, SRP68, SRP72, SRP9, SRPRB, SRRM2, SRSF1, SRSF10, SRSF3, SRSF5, SRSF6, SRSF7, SRSF9, SSB, SSBP1, SSH3, SSR1, SSR4, SSRP1, ST13, STAM, STAP2, STAT1, STAT3, STAU1, STIM1, STING1, STIP1, STK24, STK31, STK39, STMN1, STOM, STOML2, STRAP, STRN, STT3A, STT3B, STX7, SUB1, SUCLA2, SUCLG1, SUCLG2, SULT2B1, SUN2, SUPT16H, SURF4, SWAP70, SYMPK, SYNCRIP, SYNE1, SYNE2, SYNM, SYNPO2, SYPL1, SYTL1, TACC2, TACSTD2, TAF15, TAGLN, TAGLN2, TALDO1, TANGO6, TARDBP, TARS1, TBR1, TCERG1, TCP1, TECR, TF, TGFBI, TGM1, TGM2, TGM3, THUMPD1, TIGD1, TIGD7, TIMM44, TJP1, TJP2, TKT, TLN1, TMED10, TMED2, TMED5, TMED7, TMED9, TMEM33, TMEM43, TMOD3, TMPO, TMPRSS11B, TMPRSS11E, TMT1A, TMX1, TMX2, TMX3, TNC, TNFAIP6, TNPO1, TNXB, TOLLIP, TOM1, TOM1L2, TOMM40, TOMM70, TOP2A, TPD52, TPD52L1, TPD52L2, TPI1, TPM1, TPM3, TPM4, TPP2, TPPP3, TPR, TPRG1, TPT1, TRA2A, TRA2B, TRAP1, TRAPPC10, TRIM16, TRIM25, TRIM28, TRIM29, TRIOBP, TRIP10, TRRAP, TSFM, TSLIG3B, TST, TTF2, TTLL12, TTN, TTR, TUBA1C, TUBA4A, TUBB, TUBB2A, TUBB6, TUFM, TWF1, TWF2, TXN, TXNDC17, TXNDC5, TXNL1, TYMP, U2SURP, UACA, UAP1, UBA1, UBA2, UBA3, UBA6, UBA7, UBAP2L, UBE2I, UBE2M, UBE2N, UBE2V1, UBR4, UCHL3, UFL1, UGDH, UGGT1, UGP2, UGT1A7, UNC45A, UPF1, UQCRB, UQCRC1, UQCRC2, UQCRFS1, USO1, USP14, USP47, USP5, USP7, VARS1, VAT1, VBP1, VCL, VCP, VDAC1, VDAC2, VDAC3, VIM, VPS13D, VPS26A, VPS35, VPS4B, VSIG10L, VSNL1, VTA1, VTN, WARS1, WASF2, WDR1, WDR44, WDR72, WDR73, WDR87, WRNIP1, WWC1, XPO1, XRCC5, XRCC6, XRN2, YAP1, YARS1, YBX1, YBX3, YLPM1, YWHAB, YWHAE, YWHAG, YWHAH, YWHAQ, YWHAZ, ZC3H15, ZG16B, ZGRF1, ZNF185, ZNF207, ZRANB2

Column: ALL-79-3448-s004.xlsx-T3_DAP_C__RPostPPI-Table_3_Differentially_accumulated_proteins_Control_vs_RPostPPI_EoE_patients
Genes (1583): A1BG, A2M, A2ML1, AACS, AARS1, ABCE1, ABCF1, ABCF3, ABI1, ABL1, ABLIM1, ACAA1, ACAA2, ACAD9, ACADM, ACADVL, ACAP2, ACAT1, ACBD3, ACLY, ACO1, ACO2, ACOT11, ACOT12, ACOT7, ACOX1, ACOX3, ACP3, ACSL1, ACSL3, ACTBL2, ACTL6A, ACTN1, ACTN4, ACTR1A, ACTR2, ACTR3, ADAM10, ADCY10, ADD3, ADH5, ADH7, ADK, ADSS2, AFDN, AFG3L2, AGK, AGL, AGPS, AGR2, AGT, AHCY, AHCYL1, AHNAK, AHNAK2, AHSA1, AHSG, AIFM1, AIMP1, AIMP2, AK2, AK3, AKAP9, AKR1A1, AKR1B10, AKR7A2, ALAD, ALB, ALDH16A1, ALDH1A1, ALDH1A3, ALDH2, ALDH3A1, ALDH3A2, ALDH4A1, ALDH6A1, ALDH7A1, ALDH9A1, ALDOA, ALDOC, ALOX12, ALOX15, ALYREF, AMBP, AMY1A, ANK3, ANKRD11, ANKRD12, ANP32A, ANXA1, ANXA10, ANXA11, ANXA2, ANXA3, ANXA4, ANXA5, ANXA6, ANXA7, ANXA9, AOC3, AP1B1, AP1G1, AP1S1, AP2A1, AP3D1, APC, APCS, APEH, APEX1, API5, APOA1, APOA4, APOB, APOD, APOH, APPL1, APRT, ARCN1, ARF4, ARF5, ARF6, ARFIP1, ARHGAP1, ARHGAP4, ARHGDIA, ARHGDIB, ARHGEF1, ARHGEF10L, ARHGEF5, ARL1, ARL6IP5, ARPC1A, ARPC2, ARPC3, ARPC4, ARPC5, ARPC5L, ASAH1, ASPH, ASPN, ASS1, ATG3, ATIC, ATL3, ATP10A, ATP1A1, ATP1B1, ATP1B3, ATP2A2, ATP2A3, ATP2B4, ATP4A, ATP5F1A, ATP5F1B, ATP5F1C, ATP5ME, ATP5MF, ATP5MG, ATP5MK, ATP5PB, ATP5PD, ATP5PF, ATP5PO, ATP6V0D1, ATP6V1A, ATP6V1B2, ATP6V1E1, ATXN10, AZGP1, BAG3, BAIAP2, BAX, BBS9, BCKDHB, BDH1, BGN, BICDL2, BLMH, BLTP3A, BLVRA, BLVRB, BPIFB1, BSG, BUB3, C1QBP, C1R, C1orf116, C3, C4B, C4BPA, C6, CA1, CA2, CACYBP, CAD, CADPS, CALD1, CALML3, CALR, CALU, CAMK1D, CAND1, CANX, CAP1, CAPG, CAPN1, CAPN14, CAPN2, CAPNS1, CAPNS2, CAPRIN1, CAPZA1, CAPZB, CARM1, CAST, CAT, CAVIN1, CBR1, CBR3, CBX3, CCAR2, CCDC6, CCT2, CCT3, CCT4, CCT5, CCT6A, CCT7, CCT8, CD109, CD44, CD59, CD74, CD82, CD9, CDA, CDC37, CDC42, CDC42BPB, CDCP1, CDH1, CDH3, CDK1, CDK5RAP3, CEACAM5, CENPF, CES1, CES2, CES4A, CFAP46, CFAP53, CFB, CFH, CFL1, CHCHD2, CHCHD3, CHMP2A, CHMP4A, CHMP4B, CHP1, CIRBP, CIT, CKAP4, CKB, CKMT1A, CLCA2, CLCA4, CLIC1, CLIC3, CLINT1, CLIP1, CLPP, CLTB, CLTC, CLU, CLUH, CMAS, CMPK1, CNDP2, CNN1, CNN2, CNN3, CNOT12, CNP, CNTRL, COL14A1, COL1A1, COL1A2, COL6A1, COL6A2, COL6A3, COL6A5, COL6A6, COL7A1, COLEC12, COMT, COPA, COPB1, COPB2, COPE, COPG1, COPS3, COPS7A, COPZ1, CORO1A, CORO1B, CORO1C, COX4I1, COX5A, COX5B, COX6B1, COX7A2, CP, CPNE3, CPPED1, CPSF6, CPSF7, CRABP2, CRAT, CRNN, CROCC, CRYAB, CRYBG1, CRYBG2, CS, CSDE1, CSE1L, CSK, CSNK1A1, CSNK2A1, CSRP1, CSTA, CSTB, CTNNA1, CTNNA2, CTNNB1, CTNND1, CTPS1, CTSA, CTSB, CTSC, CTSD, CTTN, CUL1, CUL3, CYB5A, CYB5B, CYB5R1, CYB5R3, CYBB, CYC1, CYCS, CYFIP1, CYP11B2, CYP51A1, CYRIB, CYSRT1, DAD1, DAPK1, DARS1, DAZAP1, DBI, DBNL, DCD, DCN, DCTN1, DCTN2, DDB1, DDOST, DDT, DDX1, DDX17, DDX21, DDX39B, DDX3X, DDX3Y, DDX42, DDX46, DDX5, DDX6, DECR1, DEK, DES, DGKA, DHRS1, DHX15, DHX9, DIAPH1, DIS3, DLD, DLST, DMBT1, DMKN, DNAH3, DNAJA1, DNAJA2, DNAJB1, DNAJB11, DNAJC11, DNAJC7, DNAJC9, DNM1L, DNM2, DOCK3, DPM1, DPP3, DPT, DPYD, DPYSL2, DPYSL3, DRG1, DSC2, DSC3, DSG1, DSG3, DSP, DST, DSTN, DUOX1, DUSP3, DUSP4, DYNC1H1, DYNC1LI1, DYNC1LI2, DYNLL1, ECH1, ECHDC1, ECHS1, ECI1, ECM1, ECPAS, EEA1, EEF1A1, EEF1B2, EEF1D, EEF1G, EEF2, EFHD2, EFL1, EFTUD2, EHD1, EHD2, EHD3, EHD4, EIF2A, EIF2S1, EIF2S2, EIF2S3, EIF3A, EIF3B, EIF3D, EIF3E, EIF3F, EIF3G, EIF3H, EIF3I, EIF3J, EIF3K, EIF3L, EIF3M, EIF4A1, EIF4A2, EIF4A3, EIF4E, EIF4G1, EIF4G2, EIF4H, EIF5, EIF5A, EIF5B, EIF6, ELAVL1, EMC1, EMC2, EML2, EML4, ENDOD1, ENDOU, ENO1, EPB41L1, EPHA2, EPHX1, EPPK1, EPRS1, EPS15, EPS15L1, EPS8L1, EPS8L2, EPX, ERAP1, ERAP2, ERLIN2, ERO1A, ERP29, ERP44, ESD, ESRP1, ESYT1, ETF1, ETFA, ETFB, ETFDH, ETHE1, EVPL, EWSR1, EXOC5, EZR, F13A1, F2, FABP5, FAF2, FAHD1, FAM114A1, FAM120A, FAM162A, FAM3C, FARSA, FARSB, FAS, FASN, FBL, FBLN1, FBN1, FBP1, FDFT1, FDPS, FGA, FGB, FGFBP1, FGG, FH, FHL1, FKBP3, FKBP4, FKBP8, FLII, FLNA, FLNB, FLNC, FLOT1, FLOT2, FN1, FSCN1, FUCA1, FUS, FUT1, G3BP1, G6PD, GALE, GALK1, GALNT7, GANAB, GAPDH, GAR1, GARS1, GART, GBP1, GBP6, GC, GCN1, GDI1, GDI2, GDPD3, GFM1, GFPT1, GFUS, GGCT, GGH, GIPC1, GLG1, GLO1, GLOD4, GLRX3, GLTP, GLUD1, GLUL, GNAI2, GNAI3, GNAS, GNB1, GNB2, GNPDA1, GOLGA4, GOLGB1, GORASP2, GOT1, GOT2, GPD1L, GPD2, GPI, GPT2, GPX1, GPX4, GRHPR, GRID1, GRID2IP, GSN, GSPT1, GSR, GSS, GSTK1, GSTM3, GSTO1, GSTP1, GSTT1, GTF2I, GYG1, H1-5, H4C13, HADH, HADHA, HADHB, HARS1, HAT1, HBA2, HBB, HBD, HDAC1, HDGF, HDLBP, HEBP2, HECTD1, HIBCH, HK1, HK2, HK3, HLA-A, HLA-B, HLA-C, HM13, HMCN1, HMGB1, HMGB2, HMGCS1, HMOX2, HNRNPA1, HNRNPA2B1, HNRNPA3, HNRNPAB, HNRNPC, HNRNPD, HNRNPDL, HNRNPF, HNRNPH1, HNRNPH2, HNRNPH3, HNRNPK, HNRNPL, HNRNPM, HNRNPR, HNRNPU, HNRNPUL1, HNRNPUL2, HOOK1, HP, HP1BP3, HPGD, HPX, HSD17B10, HSD17B12, HSD17B4, HSDL2, HSP90AA1, HSP90AB1, HSP90B1, HSPA2, HSPA4, HSPA4L, HSPA5, HSPA6, HSPA8, HSPA9, HSPB1, HSPD1, HSPE1, HSPG2, HSPH1, HTATSF1, HUWE1, HYOU1, IARS1, IARS2, IDE, IDH1, IDH2, IDH3A, IFI16, IFIT3, IGBP1, IGF2R, IL18, IL1RN, IL36A, ILF2, ILF3, ILK, IMMT, IMPDH2, INPP1, IPO5, IPO7, IQGAP1, IQGAP2, ITGA6, ITGAM, ITGB1, ITGB2, ITGB4, ITIH1, ITIH2, ITIH3, ITIH4, ITPKC, ITPR3, IVL, JCHAIN, JUP, KARS1, KCTD12, KEAP1, KHDRBS1, KHSRP, KIAA1217, KIF5B, KIFAP3, KLK10, KLK13, KNG1, KPNB1, KRT1, KRT10, KRT13, KRT14, KRT15, KRT16, KRT17, KRT18, KRT19, KRT2, KRT24, KRT3, KRT34, KRT4, KRT5, KRT6A, KRT6B, KRT6C, KRT7, KRT71, KRT72, KRT73, KRT75, KRT76, KRT77, KRT78, KRT79, KRT8, KRT80, KRT84, KRT86, KRT9, KTN1, LAD1, LAMA5, LAMB1, LAMB2, LAMB3, LAMC1, LAMC2, LAP3, LARS1, LASP1, LCN2, LCP1, LDHA, LDHB, LETM1, LGALS3, LGALS3BP, LGALS7, LLGL2, LMAN1, LMAN2, LMNA, LMNB1, LMNB2, LMO7, LONP1, LRBA, LRP1, LRPPRC, LRRC47, LRRC59, LRRFIP1, LRRFIP2, LSM14A, LSS, LTA4H, LTF, LUC7L2, LUC7L3, LUM, LYPD3, LYZ, LZTS3, MAB21L4, MACF1, MACROH2A1, MANF, MAOA, MAP4, MAPK1, MAPRE1, MARCHF4, MARCKS, MARS1, MAST3, MAT2A, MAT2B, MATR3, MCCC2, MCM3, MCM4, MCM5, MCM6, MCM7, MDH1, MDH2, ME1, MEAK7, MED15, METAP1, METAP2, MGLL, MGST1, MIF, MMUT, MNDA, MPO, MPP7, MRPS27, MSN, MT-CO2, MTA2, MTCH2, MTDH, MTHFD1, MTTP, MUC1, MUC21, MUC4, MUC5AC, MUC5B, MVP, MX1, MYBPC1, MYH10, MYH11, MYH13, MYH14, MYH3, MYH7B, MYH9, MYL6, MYL9, MYLK, MYO1C, MYO1E, MYO6, MYO7A, MYOF, MZB1, NACA, NAGK, NAMPT, NANS, NAP1L1, NAP1L4, NAPA, NAPRT, NARS1, NBEAL2, NCBP1, NCCRP1, NCF2, NCKAP1, NCOR1, NDRG1, NDRG2, NDUFA10, NDUFA13, NDUFA5, NDUFB10, NDUFB3, NDUFB4, NDUFB5, NDUFB8, NDUFB9, NDUFS1, NDUFS2, NDUFS3, NDUFS5, NDUFS7, NDUFS8, NDUFV1, NDUFV2, NECTIN4, NEDD8, NF2, NHERF1, NIBAN1, NIBAN2, NID1, NID2, NIPSNAP1, NIPSNAP3A, NIT2, NLRP2, NME1, NMT1, NNT, NONO, NOP56, NOP58, NPEPPS, NPM1, NSDHL, NSF, NSFL1C, NUCB1, NUCB2, NUCLEOLIN, NUDC, NUDT21, NUDT5, NUMA1, NUP210, NUP50, NUP93, NUP98, NYNRIN, OAT, OCIAD1, OGDH, OGN, OLA1, OPA1, ORM1, ORM2, OSBP, OSBPL10, OSTF1, OTUB1, OXCT1, OXSR1, P4HB, PA2G4, PABPC1, PABPC4, PABPN1, PACSIN2, PACSIN3, PADI1, PAFAH1B1, PAICS, PAIP1, PAK2, PARK7, PARP1, PARVA, PBDC1, PC, PCBP1, PCBP2, PCCA, PCCB, PCDH12, PCDHB10, PCK2, PCMT1, PCNA, PCYOX1, PDAP1, PDCD10, PDCD4, PDCD5, PDCD6, PDCD6IP, PDHA1, PDHB, PDIA3, PDIA4, PDIA6, PDLIM1, PDLIM2, PDLIM5, PDLIM7, PDXK, PEBP1, PEF1, PEPD, PFKL, PFKP, PFN1, PGAM1, PGD, PGK1, PGM1, PGM2, PGM5, PGRMC2, PHB1, PHB2, PHGDH, PHKA2, PICALM, PIGR, PITPNA, PITPNB, PITRM1, PKM, PKP1, PKP3, PLAA, PLCB3, PLCD1, PLD3, PLEC, PLG, PLIN3, PLP2, PLS3, PLXNB2, PML, PMM2, PMVK, PNP, POF1B, POLE, PON1, POR, POSTN, PPA1, PPA2, PPIA, PPIB, PPID, PPL, PPP1CB, PPP1R12A, PPP1R13L, PPP1R7, PPP2R1A, PPP2R2A, PPP2R5A, PPP4C, PPP5C, PRDX1, PRDX2, PRDX3, PRDX4, PRDX5, PRDX6, PRELP, PRG2, PRG3, PRKAR2A, PRKCSH, PRKDC, PRMT1, PRPF19, PRPF40A, PRPF8, PRXL2A, PSAP, PSAT1, PSMA1, PSMA2, PSMA3, PSMA4, PSMA5, PSMA6, PSMA7, PSMB1, PSMB2, PSMB3, PSMB4, PSMB5, PSMB8, PSMC1, PSMC2, PSMC3, PSMC4, PSMC5, PSMC6, PSMD1, PSMD11, PSMD12, PSMD13, PSMD14, PSMD2, PSMD3, PSMD4, PSMD5, PSMD6, PSMD7, PSME1, PSME2, PSME3, PSPC1, PTBP1, PTBP3, PTGES3, PTGFRN, PTGR1, PTPA, PTPN1, PTPRC, PTPRF, PUF60, PYCARD, PYGB, PYGL, PYM1, QARS1, RAB10, RAB11FIP1, RAB13, RAB14, RAB18, RAB1A, RAB21, RAB22A, RAB25, RAB27A, RAB2A, RAB32, RAB3D, RAB5A, RAB5B, RAB5C, RAB6A, RAB7A, RAB9A, RACK1, RAD23B, RAD50, RAD9B, RALA, RALY, RAN, RANBP1, RANBP2, RANBP9, RANGAP1, RAP1A, RARS1, RBBP4, RBM14, RBM39, RBM47, RCC1, RCC2, RCN1, RCN2, RCOR1, RER1, REV3L, RHCG, RHOA, RHOG, RIMKLB, RMDN1, RNASE3, RNF213, RNH1, RNPEP, RNPS1, RO60, ROCK2, RPA1, RPL10, RPL10A, RPL11, RPL12, RPL13, RPL13A, RPL14, RPL15, RPL17, RPL18, RPL18A, RPL21, RPL22, RPL23, RPL23A, RPL24, RPL27, RPL27A, RPL3, RPL30, RPL31, RPL32, RPL36, RPL38, RPL4, RPL5, RPL6, RPL7, RPL7A, RPLP0, RPLP1, RPLP2, RPN1, RPN2, RPRD1B, RPS10, RPS11, RPS12, RPS13, RPS14, RPS15A, RPS16, RPS17, RPS18, RPS19, RPS2, RPS20, RPS23, RPS24, RPS25, RPS26, RPS27A, RPS3, RPS3A, RPS4X, RPS5, RPS6, RPS7, RPS8, RPS9, RPSA, RRBP1, RRM1, RTCB, RTKN2, RTN4, RUNDC3A, RUVBL1, RUVBL2, S100A10, S100A11, S100A14, S100A16, S100A2, S100A4, S100A7, S100A8, S100A9, SACK1H, SAMD9, SAMHD1, SAMM50, SARNP, SARS1, SBSN, SCARB2, SCEL, SCFD1, SCIN, SCP2, SDC1, SDHA, SDHB, SDR16C5, SEC11C, SEC13, SEC22B, SEC23B, SEC24C, SEC31A, SELENBP1, SEPTIN2, SEPTIN6, SEPTIN7, SEPTIN9, SERBP1, SERPINA1, SERPINA3, SERPINA4, SERPINB1, SERPINB13, SERPINB2, SERPINB3, SERPINB4, SERPINB5, SERPINB6, SERPINB8, SERPINB9, SERPINC1, SERPING1, SERPINH1, SET, SF3A1, SF3A3, SF3B1, SF3B2, SF3B3, SF3B6, SFN, SFPQ, SFXN1, SH3BGRL2, SH3BGRL3, SH3BP1, SH3GL1, SH3GLB2, SHMT1, SHMT2, SKP1, SLC25A11, SLC25A12, SLC25A24, SLC25A3, SLC25A5, SLC2A1, SLC3A2, SLC4A1, SLK, SMARCA5, SMARCC2, SMC1A, SMC3, SMC4, SMNDC1, SMTN, SNAP23, SNAP29, SND1, SNRNP200, SNRNP70, SNRPA1, SNRPD2, SNRPD3, SNRPE, SNU13, SNX1, SNX2, SNX3, SNX5, SNX6, SOD2, SON, SORBS1, SORD, SPCS2, SPINK5, SPINT1, SPRR3, SPTAN1, SPTBN1, SPTBN2, SPTLC1, SQOR, SRGAP1, SRGAP3, SRP54, SRP68, SRP72, SRP9, SRPRB, SRRM2, SRSF1, SRSF3, SRSF5, SRSF6, SRSF7, SRSF9, SSB, SSBP1, SSH3, SSR1, SSR4, SSRP1, ST13, STAM, STAP2, STAT1, STAT3, STAU1, STIM1, STING1, STIP1, STK24, STK31, STK39, STMN1, STOM, STOML2, STRAP, STRN, STT3A, STT3B, STX7, SUB1, SUCLA2, SUCLG1, SUCLG2, SULT2B1, SUN2, SUPT16H, SURF4, SWAP70, SYMPK, SYNCRIP, SYNE1, SYNE2, SYNM, SYNPO2, SYPL1, SYTL1, TACC2, TACSTD2, TAF15, TAGLN, TAGLN2, TALDO1, TANGO6, TARS1, TBR1, TCERG1, TCP1, TECR, TF, TGFBI, TGM1, TGM2, TGM3, THUMPD1, TIGD7, TIMM44, TJP1, TJP2, TKT, TLN1, TMED10, TMED7, TMED9, TMEM33, TMEM43, TMOD3, TMPRSS11B, TMPRSS11E, TMT1A, TMX1, TMX2, TNC, TNFAIP6, TNPO1, TNXB, TOLLIP, TOM1, TOM1L2, TOMM40, TOMM70, TOP2A, TPD52, TPD52L1, TPD52L2, TPI1, TPM1, TPM3, TPP2, TPPP3, TPR, TPRG1, TPT1, TRA2A, TRA2B, TRAP1, TRAPPC10, TRIM16, TRIM25, TRIM28, TRIM29, TRIOBP, TRIP10, TRRAP, TSLIG3B, TST, TTF2, TTLL12, TTN, TTR, TUBA1C, TUBA4A, TUBB, TUBB2A, TUBB6, TUFM, TWF1, TXN, TXNDC17, TXNDC5, TXNL1, TYMP, U2SURP, UACA, UAP1, UBA1, UBA2, UBA3, UBA6, UBA7, UBAP2L, UBE2I, UBE2M, UBE2N, UBE2V1, UBR4, UCHL3, UFL1, UGDH, UGGT1, UGP2, UGT1A7, UNC45A, UPF1, UQCRB, UQCRC1, UQCRC2, UQCRFS1, USO1, USP14, USP47, USP5, USP7, VARS1, VAT1, VBP1, VCL, VCP, VDAC1, VDAC2, VDAC3, VIM, VPS13D, VPS26A, VPS35, VPS4B, VSIG10L, VSNL1, VTA1, VTN, WARS1, WASF2, WDR1, WDR44, WDR72, WDR73, WDR87, WRNIP1, WWC1, XPO1, XRCC5, XRCC6, XRN2, YAP1, YARS1, YBX1, YBX3, YWHAB, YWHAE, YWHAG, YWHAH, YWHAQ, YWHAZ, ZC3H15, ZG16B, ZGRF1, ZNF185, ZNF207, ZRANB2
